Source: Rummagene, which extracts columns of genes from supplementary tables. Genes are given as human symbols even where the study used another organism, and not in the table's order.

Genes (1709): SLC6A17 UGCG GOLGA2 SIL1 PARP8 KCNN2 FLNB ZNF91 PA2G4 ATG12 TMBIM4 CDC42BPA LONRF2 BMP2K METTL2A FAM185A RAVER2 PPID MIPOL1 ACTN2 SEPTIN8 ITPK1 PAQR3 PSPC1 SLC1A2 C1orf115 ZNF708 STRADB ENDOD1 OSGEPL1 RILPL1 PABPC4 MRPL47 CENPK MARCHF7 HMGN2 TASOR2 RNF146 HIF1AN NEK4 WBP2NL PCMTD2 TOMM40 BLOC1S6 PSMA2 UBXN7 PLEKHA1 MAPT SRCAP SLC30A4 POLR2E DACT3 BLTP1 MTR WDR17 NLGN2 CTBP2 KHDC1 RALBP1 IPPK LITAF ATG10 STMN1 GALNT13 ACADSB COG3 KRABD2 PCDHA11 PHACTR4 XRN1 NYAP1 NUS1 CDK11B ADD3 TVP23C-CDRT4 ZNF701 SDHA RGS7BP SHISA4 CNP SBNO1 TF ZNF689 SORBS1 CDK13 GATD3 CABP1 HSD17B1 NPC1 SCN1B GPC1 MINK1 KCNJ3 SAMD12 AIDA SAR1A FBRSL1 MTA3 PLCB1 EPB41L2 CERS6 PLXNB1 OGA CXXC5 FSTL4 STAG3 PTPRT EEF1AKMT2 CNTN2 ANXA7 TMEM59L CPE TJP1 PHF14 PLXNB2 DUSP3 ABHD17A TBCCD1 HAVCR2 PRKAR2B NUDC RSL24D1 PHC1 TENT2 ZNF254 MAP3K10 PYGB CCDC144A SEPTIN7 PHTF1 GPM6A NCOA6 SEMA5A EDIL3 ZNRF2 GFPT1 STOX2 ANKRD30BL ZNF780A ARL10 ZSCAN32 FAM220A ALMS1 TTC21B CXCL9 CWC27 PTEN CRTAC1 RBM15 PLXNA4 TAOK1 ATXN3 ERC1 ARF3 NPIPA1 WASHC1 CDK8 PAFAH1B2 SLC39A5 L3MBTL2 OXNAD1 CAND2 CHMP2A NADK2 STRC SF3A3 ZNF814 GIPC2 IRF2BPL CNR1 SULT1A3 STXBP5L CLCC1 LYPLAL1 CDS2 MAGI1 AHNAK2 ANKRD18A DDI2 TUBGCP2 FBXL14 ZNF37A PSMA6 RBM39 PCDHA8 SYNC STARD5 ZMIZ2 MIX23 CSNK2B DENND4A QDPR VPS53 LOC124900286 SMARCA5 PABPN1 PAIP2B COPS2 TMEM63B TEAD1 CDH10 BBS2 SIRT7 AJAP1 ACBD7 AXDND1 TBK1 NAV1 USP5 ACOT13 UBE2R2 CEP72 CYRIB SGSM2 NEDD4 PRDM4 TM6SF1 IPO7 GRK3 SYT15 ROCK2 TRAK2 HP1BP3 FAABTP NCOA1 MARCKSL1 SIMC1 CEACAM19 PCDHA6 CES2 SSBP4 MTCL2 PPP3CB ABHD14A-ACY1 INIP ST3GAL6 ACTR3B ZNF121 KCTD7 TMTC4 FRK ZNF608 DUSP8 UPF3A ACSL3 DENND2B TCF4 RASSF4 WNT5B OGFR GNAS CCDC6 KCTD18 GOLGA3 ZNF587B SMG5 LMTK2 RBM26 SCAMP1 FAM135A PRKCB TVP23B CACNB4 NFASC ABI2 SUMF1 JARID2 DLGAP1 LZIC NIBAN3 UBE2M MKRN1 H2AC6 PLA2G4B CCDC92 SCAMP5 ZNF419 STIM2 SYNJ2BP-COX16 BRD3 NOL7 RGS2 FAHD2A TRIO GFOD2 NFIA ZDHHC11 MAP3K7 IFNAR1 ARPP21 COG8 SPDYE1 ZNF705A FMC1-LUC7L2 MTDH NME9 DMAC1 FARS2 ARMH4 UBAP1L ODF2L KIAA2013 PTPN11 MPPE1 ABCC9 COQ10B PTP4A2 ARMC8 RWDD4 HLA-B IGF2R NNAT NPIPB11 SLC25A27 ZNF507 PAICS CNTNAP2 NAB2 EXOG CCDC146 PKP4 FBXO21 TIMM23B SUN2 DCUN1D1 CCAR1 WBP4 FSIP2 UBC SEPTIN4 GRIA4 IRGQ TMEM167A CNPPD1 KIF1B CYLD PCBP2 INTS4 SPRED1 CERS4 SKP1 NUP98 STX6 ATP2C1 ZNF480 C8orf33 CAMK1D CDH2 GIPC1 DSEL MNAT1 PRR4 SECISBP2L CLSTN1 LMO4 PIP4K2A CPEB4 TCAF1 SLC35E2B ETFB UPK3B ZMYM4 CLP1 STAMBPL1 WDR7 RFPL1 ANKRD17 POMZP3 LRRC37A2 SLC43A2 CIAPIN1 SCD GABBR2 DCAF6 SPRN ATP5MC3 ZNF141 LONP2 GARRE1 XPO1 TPI1 OSGEP HIPK2 MACF1 SH3D19 SUN1 TCERG1 EEF1D PINK1 ULK3 JMY POLR2J2 NABP2 STRN ESYT2 CSMD1 MZT2B ACTA2 C12orf76 LARP4B YWHAZ NELL2 PCDH7 CCDC126 SPNS2 NAB1 NPAP1 NUP153 KIAA0930 AVL9 IGFBP7 AHNAK TRPM7 FBXO15 PZP PCDHA2 CWF19L1 POFUT3 SYT11 EIF2AK2 RSRC1 ZNF736 DDX19A HECW1 LMTK3 FMNL2 PTPN1 UNC5A CACNA1B FAM234B ARHGAP21 YPEL4 DPP6 ARHGAP32 PPP1R16B FGFR3 ZBTB47 TRAPPC9 PEDS1 SEZ6L CTNNA2 CCZ1 SPARCL1 LRRC28 EIF4A1 POM121 FAXC DNAJB14 RNF157 ATG16L1 TMEM230 TPD52L2 KIAA0513 GIGYF2 NXPE3 RBMXL1 MLLT3 FBXO34 AGPAT4 ZNF439 ADAMTSL3 MRPS10 BTRC RAB10 PCDHA4 APPBP2 ZNF655 ATP8A2 CKMT1A TNRC6B FMN1 STAT3 RAPH1 ESR2 SPATA22 RAB14 SLC25A51 SERHL2 HYAL1 IQSEC3 CNTN1 BIRC6 IFI6 RGPD3 FAM110B USP46 CTNNA3 DENND5B POU6F1 FBXO33 PGM5 ZNF107 RSPH14 NDUFC2 SMAD3 DNAJA1 RUNX1T1 AP1B1 KPNA4 CLASP2 KIF3B CISD2 FLT4 SLC6A7 FAHD2B NDST1 CCDC122 HNRNPUL1 SH3GLB2 GRIN2A RIMS1 ZNF528 BTBD9 TMX2 STRAP FAM168A IFT88 RAB3GAP2 SNRPN PTPRN2 NOTCH2 MIGA1 TMSB10 IFT122 CACNA1E TRIP12 MARK4 BCL2L14 PDIA3 USP4 DHDDS FMN2 ZNF181 ANXA2 MRNIP LZTS3 RSKR ANKRD26 FMO5 PRPF8 BMS1 CPD AKT3 PILRB CTNND1 C5orf22 RALYL RBBP4 SGIP1 SUZ12 ANKRD36 LPXN MRPL48 TPPP PRKRA PLEKHH1 RCC2 GCSH ZCCHC2 RANBP9 ZNG1A ACY1 RPS3A SMAP2 P4HA3 MBNL2 MGAT5 BRD3OS APOL4 CPEB3 R3HDM1 ETNK1 MORC3 GRID2 ZNF506 STIMATE ANKRD13A VKORC1L1 PDAP1 TTC3 TSC22D1 NEIL1 ZNF337 CD276 CKMT1B RNF138 AK4 BTF3L4 DESI1 BOK NECAP1 ADAR NKIRAS1 HDAC5 THY1 CRYZ KCTD9 THRA GPR37 CADM3 CAND1 CRLF3 DYNC1I1 MFN1 MYO18A SCLT1 MRPS16 SEC16A TMEM178A METTL2B ANKRD36B KLF6 METTL6 RIMS2 PLEKHA5 KBTBD6 CTNNAL1 LAPTM4B HERC1 ZNF44 TTC28 AKNAD1 SYT1 RRAS2 BCL2L2-PABPN1 MRPS30 THAP12 DCLK1 AGAP9 SPG7 SLC44A1 RCN1 KCNH7 SON QKI SERF1B SEPHS1 GTPBP1 TERF1 C3orf62 SERINC1 NSG1 SRGAP2C ZER1 PNMA2 UBXN4 KPNA3 CNNM1 FBXO11 CREBBP NKAIN2 LY6G5B HEXIM1 ATMIN ZSWIM6 GDF11 TMEM59 DNAJC5 DNAJC6 TMED4 ABLIM1 SMG1 RERE ZNF704 REST HCN2 MSANTD4 LRRFIP1 RCC1 CBX5 PNISR HNRNPU N4BP2L2 SPRYD7 ZFYVE16 SBF1 ID4 YWHAB ZNF609 NPIPA7 TUNAR RPE PHC3 SPEN COMMD4 COPA BIN1 HERC2 HLA-E MIGA2 ERC2 TRIM2 NAP1L1 YWHAE PVRIG NCS1 PPP1R14B ZNF420 SMPD4 LMAN1 TICAM2 NTRK2 HAPSTR1 SETD2 ALDH6A1 SCG3 ZNF638 ARF6 ZNF440 CCPG1 FAM120B MAPRE1 EIF4B ATP5F1A LCLAT1 TLK2 GLS TMEM183A ABCA5 FRG1 GGA2 DUSP7 DST TMED10 EXOSC6 SLC24A1 PTPRA DDX6 TENM4 ADNP SMAD2 KIF27 ZNF148 SPDYE2B HECTD2 VPS4A HTT UHRF2 RASA4 ANK3 CFLAR PTPN18 SGTB REPS1 RBM33 CDR2 PHRF1 HRH3 PPP3CC RHOB BLCAP FAM217B UIMC1 RPL24 ELF2 DGKI ACTB RAE1 KIF5A ASTN2 ANKS1B TNPO1 M6PR SLC35F5 PLEKHA2 LDHB TRIM61 ATL3 SDHD GRIK2 TBCB SLC25A29 POFUT4 SPAG9 CIC UNC80 UBE2K SACS PDCL C2CD3 ADGRL1 PJA2 POLK OSBPL8 C17orf75 NDUFB5 CROCC ZNF592 PGAM5 SUDS3 HOMER2 SNTB2 ZNF106 ANKRD10 ARL2BP RBM5 AP3S1 SCN2B CEP78 IL4I1 NPTXR NFIB CHL1 COA8 PIGX HPCAL4 TLCD4-RWDD3 SAMM50 RXRB PPP4R2 BBOF1 CNBP CFAP126 ERVW-1 KCNIP2 UQCRB CD47 FAM153A NPEPPS CD68 RPL37 LRRTM4 NCR3LG1 TSPAN9 CYFIP2 APP ATP9A SSR1 ROCK1 MFSD6 SGO2 SDCCAG8 KIF21B ZNF397 RBM4 DENR MXI1 NLGN1 GRIN1 CADM1 PCDH9 VPS13A NOMO1 ARAP2 PIK3R1 DMTF1 BDH1 VPS16 PLCL1 SNAPC3 MRPL50 S100B CSNK2A1 CREB3 SQSTM1 MAP2K4 RASA1 MTSS2 CHORDC1 DCAF8 CGGBP1 HYDIN R3HDM2 WHAMM RAMAC POLR1A ZNF718 UQCRC2 TAPBP ANKRD65 EIF4E KYAT3 FGF14 ZFP14 INO80E STAG1 DLST NDUFA10 RING1 RPL32 LHX2 HSPA5 PRXL2A TCEA1 MYLK PEG3 SARS2 FASTK ZCCHC14 DAZAP1 WDR33 ETF1 RAD1 ZNF322 NPIPB13 PLCH2 ABHD14B CIAO2B PEX6 C11orf65 MBTD1 UNC5C PRICKLE2 SLC39A7 SCN3A ENTPD1 FBXO25 WDFY3 RBM4B CPNE3 TAS2R30 CEND1 KCNIP4 HTD2 DPY19L2 SHPRH AEBP2 ASPA KLC1 TATDN2 LSAMP COX4I1 PLEKHM3 DOCK3 HMGA1 AMER2 HES1 YPEL1 NBPF20 MAPK10 SLC25A3 GBP5 MZT1 KIF21A HYOU1 FAM133B PRKRIP1 KCTD12 HYCC2 C5orf63 NBEAL1 TM9SF1 SND1 GALNT2 RGS7 RPL27A LDLRAD4 HIRIP3 CTNND2 DGCR8 COMT CFAP54 ATP9B SEMA4D PRR36 CREBZF ASCC3 UBE3A GPALPP1 PKD1 HOOK3 DDX17 LARS1 SLC2A11 UNC79 SNAP25 ZDHHC2 PRNP CHMP4A FRY SLAIN1 DICER1 IVD PHF10 MT2A FGFR1OP2 CELF1 ATP5MC1 NRCAM GAREM1 PCDHA7 GNAZ RSRC2 RAB11FIP4 LIN7C PRODH LSS NICN1 HIGD1A BPTF ARB2A CDH18 ITSN2 SELENOH GOLGA8S SCGB2B2 EXOC3 CASP8AP2 PPIA ZNF33B MYT1L PARP6 MTX1 KLHL12 ISOC2 ZFP36L1 CCDC88A CLN8 SPPL3 PPP1R9A PGAP6 KMT2E HNRNPL EIF2B5 SURF4 ABI1 RYR2 TMEM170A MYO6 MTPAP UGT8 PSIP1 FER LETM1 PARP11 EPHB6 RGPD1 ZC3H3 UBE2D2 RGPD6 PHAX FTO SOCS5 ADGRL3 UNC45B KPNB1 CTDSPL RBMS1 PABPC1 WASL INTS1 MFSD11 ZNF891 ZNF880 DHFR2 KCNH1 PMS2 ATRNL1 DMGDH EPN2 BRD9 MCM4 ANKRD36C NECAB1 STX18 CTTN ITSN1 TMT1A DNAJC9 GRM2 RPS23 RORA KIF3A EEF2K ENSA GTF2A1 STMN3 VHL CHFR CALM1 ZNF732 ZNF611 SH3PXD2A SRSF2 BMPR2 NIPSNAP1 EIF4E2 CCDC82 HMBOX1 ZNF746 STAU2 BAZ2B PCDHA9 SARM1 SESN1 TOMM20 SIK3 WDR6 TSGA10 HMGCS1 PCLO CAP1 PUM3 PTMA CIPC ZNF324B DNAJA2 DPY19L1 BLTP2 MAPK1 STAT1 PLEC SEZ6L2 CEP350 MDGA2 YAF2 NUP62 NCAM1 ELF1 ACOX1 DIP2B ZCCHC7 ALPK1 SSR3 MYORG DEFB109B RBBP6 RANBP3 LRRC37A DOCK4 CDC27 PAQR6 CMSS1 ARL17B ACSL6 TAF1D NBR1 VWA5B2 RFTN1 AMD1 BZW1 B4GALT2 KLC4 PPME1 PLEKHG1 CYCS PPWD1 MRAS SEMA6D SPECC1 SOBP DPH7 ZBTB11 UBXN2B TRMT5 GOLM2 ELP2 HDGFL3 MPRIP NSUN5 ERCC3 TLCD4 GFOD1 AGBL5 ZNF207 LRRC37B ARHGAP27 SPATA31G1 TVP23C AHI1 PVR CCNK ANKRD40 LYRM7 SLC4A4 RSL1D1 DFFA NFX1 CCNI2 RTL6 HIPK3 FAM13B H2BC4 IFT70A CACNA1D TMED7-TICAM2 TAGLN2 GRAMD1A NUCKS1 C1orf146 MAP7 MAD2L1 RBSN PKD2 PDXDC1 TCP11L1 STK35 ATG7 ABHD14A KIAA1328 TSPYL1 PGAP1 BASP1 WSCD1 UBAC2 LRP6 ATP5IF1 LRRC41 E2F6 MARCHF6 BACE1 PIK3CB OPCML TRIM9 MARK3 ABCF1 SURF1 MATR3 SIPA1L1 IFRD1 NUP88 TNFAIP1 TBL1XR1 ARL4A OTUD3 RRAGD NNT KCNQ2 ZYG11B DCTN4 PPP3R1 PDE4B GATAD2B CACNA1A ZNF417 MICB TNRC6A NPIPB4 NIPA1 GTF2F1 ZNF219 DTNA PCDH17 MPHOSPH8 FKBP3 OSTC GDI2 BTBD3 CNTNAP3B SNN PTPRS CLASP1 MAN1A2 PAK2 ZNF584 GLG1 EXOC6B ASH1L DONSON LRRC37A3 IGIP GM2A NFE2L3 CTNNB1 UFM1 PHKG2 IPO13 SRSF6 ZIM2 FAM90A1 ZDHHC11B ADCYAP1R1 WAC HDAC3 DUSP22 SNRPD3 GRK4 ZNF785 NUP155 GOLGA8A ZBTB10 LRRC7 ANKRD12 CLPX CHD2 FSD1L ZNF43 RGS11 SFXN5 DPYSL2 CSNK1A1 THRAP3 MYO1D ZNF585A PPP2R2C ARHGDIG ANKAR PCDHA5 LRRTM3 INPP5E STEAP2 MED28 KAT2A SNAP23 NDUFAF4 ULK1 NFAT5 ROBO2 MRPS22 FBXL2 NRXN3 DNM1 WASHC2A ZNF471 C2orf72 ARHGEF12 ZNF33A CDH13 APC2 SPCS3 CELF4 ELMO1 PRKCI SRP9 FUT1 ATP1A2 H1-4 THOC5 CAMK2B GSN COX18 NOVA1 SYS1 MAP4K5 SPTAN1 HCRTR1 SAV1 PCDHA1 UBE2V1 PCNP SCD5 UBLCP1 FTH1 DIP2C PIGH PSMB2 RBM7 RPL27 GSR PGPEP1 RBL2 EPM2AIP1 ME1 ETFA WSB1 DBNL CELF2 ATP6V1A CDC26 CPSF6 FAM107A GABRB3 SYNE2 NEDD4L SORT1 EZH1 BLZF1 RTN3 RYK CXADR DLG2 POGZ ADGRB3 TMEM120A CSNK1G3 CCDC24 TYW1 SFMBT2 GTF2H2C DPP10 NEGR1 CEBPZOS WASHC3 CUL7 ZC3H6 STK39 TUBB4B DAPK3 HGSNAT YIPF4 NFIC NRXN1 GATC MYSM1 SMC3 ARHGEF7 FRRS1L RBM14-RBM4 VEZF1 SCFD1 ITPKA GNPNAT1 IFIT3 CDH22 PHF21A KIAA1143 CAMK2D WARS2 NBPF1 CALM2 DARS1 GCC2 RIMS3 ZNF639 NUDT16 TMEM45A STAT5A SMARCA4 PDCD7 PCYT2 SLC38A6 RPS20 FAM86B1 CASKIN1 VSTM2B GDF9 AKR7L STRBP STIMATE-MUSTN1 IPMK YES1 AMT PTOV1 OTUD4 CRTC1 SELENOT ZNF493 MANEAL ARFGEF3 CEP170B ATM ORC6 ZNF445 SNRNP200 PPP2R2A DCUN1D2 MED13L CRCP ZNF710 PEF1 RPP14 LIPA RPL15 FRA10AC1 HRNR AAMDC TRABD2A RBM48 CEBPZ CATSPER2 CADM2 DCUN1D3 BOD1L1 CKAP5 SETMAR PAPOLA RPL7L1 TRA2A AAK1 C19orf12 DENND1A GOLM1 C19orf25 UQCRQ CIT NDUFC2-KCTD14 GLUL AKAP11 SMAD9 TNFRSF21 ZNF468 SRGAP2B CAMSAP1 GON4L PCCB HARS1 POLR1E TSPAN31 AMFR SHANK2 STX1B RABL2B FBXO17 SDC3 KLHL24 FOXG1 CCNI FAM228B PSAP JMJD7-PLA2G4B RTN1 ATP2B2 IARS1 PEDS1-UBE2V1 PSPN ARL17A VOPP1 MICU1 NPTX1 ERI2 SARNP CADPS RRP7A SPTLC1 BEST1 PCF11 RPL36AL PDPK1 MAFG RPL26 CAMK4 SHISA9 FRYL KCNA1 IFTAP RHOBTB2 PPP2R2B EAF1 PDE1A CCSER1 ZNF641 SLC9A4 PPM1B USP6 TLDC2 UFD1 AFTPH ANK2 NRAS ZXDC ICMT VPS13B PLGLB1 UBE2D3 PRRC2C MDH2 RPS16 DSE C1D ABR TGOLN2 DNTTIP2 TBCEL PDPR KAZN RGPD5 TRPM3 PCDHA10 RBFOX1 CCT7 FCF1 NFIX ZMAT3 CCNT1 SLC30A6 PDE4DIP ASPHD2 DYNC2H1 PCDHA3 ELAVL4 HLA-F GPI TANC2 TULP4 MCFD2 ZNF875 SMIM14 SAMHD1 TMEM135 ANKH TK2 DCAF16 GPATCH8 LAMTOR3 ZNF20 ADARB2 DMXL1 MXRA7 TMEM128 CD59 ZNF140 GOSR1 GPATCH2L KIDINS220 MIMS2 CDK11A ZSCAN30 SNX1 EIF4E3 ATXN7L3 GRIA2 XKR8 ADGRV1 NUAK1 CDH12 HDDC2 KCNQ1 TPRG1L WIPF3 IPO5 RBM6 SLC45A4 ZMYND8 HDLBP DCBLD2 ATP2B1 MAPK8IP1 ZFAT DIRAS1 EPB41L1 RBAK FZD3 FNBP1 MAP1B TDG DGCR6 TRIB2 NALF1 FOXO3 LRRC49 PLEKHM1 KDM4C ZNF529 XPOT GOLGA8B NEFM SNRNP27 SIRPA TRIM69 RBM14 UCHL5 LUC7L2 RGPD8 KSR1 GNAQ GNAL JMJD7 SLC9B1 SDHC SEL1L RIF1 GTPBP6 ZNF28 MYCBP2 WASHC2C HNRNPC CYP46A1 VMA12 HADHB KCNJ9 PGM2L1 GSK3B FAM193B ZNF587 NPB CSPG5 NUTM2D AGGF1 VPS13C PUM1 FAM184B NDRG4 SORCS1 RASA4B AK5 UBE2H PCNX2 EIF4A2 COX20 H2AZ2 CHPT1 CTNNBIP1 PSMD12 ERBB4 NPIPB5 GOLGA7B NBPF3 LIMCH1 TTLL7 HPS4 PPP1R12A MTCH2 FLOT2 ATG4B CBFA2T2 ZNF721 TMED7 MYO3B SLC8A1 ACOT2 CRYM AKT2 TMX4 SDHAF4 CA11 PPM1F WNK2 PTK2 PPP3CA CLOCK MXD1 NSG2 RFX3 RABEP1 ZNF783 MYH14 SETD3 EPS15L1 AP3S2
Column: NIHMS1534152-supplement-4.xlsx-ASE_ENSG-ba41
Caption: strong concordance in common ASE genes between regions in our data (Fig. 2a and **Supplementary Table 2**)

Genes (2357): NRXN2 C8orf33 PARD6B SPEN POC1B PPP6R1 NPIPB2 NAXD FAM90A1 MYO10 APPBP2 RIMS1 TUBG1 ACTA2 WDR33 FBXO17 PRXL2A AQP4 RALGAPA1 RBFOX2 CLDN12 ZNF141 FBXO11 ZNF891 SNAPC3 AGBL5 CWF19L1 STRBP HOOK3 PRKCI TMED10 ZNF532 RAB11FIP3 RPS3A NKIRAS1 NADK2 ZNF280D GTPBP1 PARM1 DBNL DDA1 ANKRD6 WDR11 PTER CBS CEBPZOS ASAP1 EPHB1 STAMBPL1 TSPAN13 FRA10AC1 DOK6 MRPS2 MORF4L1 TSPAN5 ACP1 PCDHA3 PCDHGA7 NALCN PLEKHA5 NOMO1 FBXL16 ZNF324B TRMT9B SUN2 TMEM248 ANKRD18A PDE5A SAMHD1 RNF213 INPP5E H2AZ2 SNRPD3 CKS1B HAPSTR1 SELENOI LIFR ACAP3 RPL27 GPATCH8 SMPD4 PHF21A UBE2K SLC9B1 ACOX1 GTF2A1 AKT2 MICB ZNF557 TOB2 ATG16L2 FAM13C ZNF721 HNRNPL RBM19 TOM1L2 LRRC24 SEZ6L REV3L MSRA GBP5 CEP97 APEH FAM91A1 MIGA2 DMTF1 RAMAC BAZ2B ATP9B CHD5 ARHGEF11 PCDHA8 PRKCA SDC2 XPOT BLOC1S6 NDUFB5 WASHC2A KNDC1 PPM1F KLHL3 ZFPM2 SVOP MRPS30 ADGRL3 FLCN SCG3 ZNF419 CPNE3 CLCC1 HEY1 AP1S1 RPP14 PAK1 RTN4R DICER1 ICE1 TSC22D4 PAQR6 MAP9 ANKRD12 CHORDC1 CFAP126 RALYL SARM1 HIVEP2 SLC30A6 MCFD2 GRIA4 NUP98 FAM168A HDLBP AGPAT4 ASPH MACF1 RNF123 ZNF91 FXYD6-FXYD2 NFIA SCN3A AXDND1 THAP12 AHCYL2 ATL3 DLST SYNE1 SAV1 KAT2A WHAMM ZNF585B TOP6BL KHDC1 ARAP2 DPY19L1 SH3D19 SCARB1 CPSF6 KLF6 CARD19 NAB1 SPCS3 PPP1R9A MIGA1 PUM2 HERC1 TMCO1 LSM12 SPTLC1 WDPCP TLN2 PAPSS1 ZNF577 ETAA1 DIP2C GNA12 SIRT7 CALN1 STX6 ZNF544 ARPP21 CDIP1 PITRM1 NCOA6 SDHAF4 ATG7 DCAF8 COPE CELF2 ZNF519 GCC2 NNT MGLL BTBD3 PCDHGA1 CTBP2 SLC7A5 PACS2 PLXNB2 CELF1 ABHD2 TMEM223 PER3 OTUD3 RGL1 NCAM1 ZNF638 FCHSD2 RASA2 FDX1 ZNF181 TMEM9 CCDC88A HRNR PYROXD1 DAPK1 PGAP6 SDHA SARNP ARL17A ATP2C1 MFSD11 ZDHHC21 BACE1 MRPS22 ASTN1 GSTM3 PIP4K2A EXOC6B PABPC4 CHMP2A CNTN2 ANKLE2 SENP6 BMP2K FBXO41 CCZ1 ZNF219 CRTC1 WIPI1 WDR6 ITPK1 SYT15 BMS1 FMC1-LUC7L2 H1-4 NMT1 TVP23C ZNF783 WDR17 L3MBTL2 CCSER1 GOSR1 TMTC4 ABLIM1 CCNI MCM4 SPATA7 C11orf87 ADNP SKP1 PCM1 CDS2 NPIPA8 CYRIB SETD9 HDGF HIPK3 BCL2L13 ZNF609 SPDYE1 TLCD4-RWDD3 POLR2D HACE1 SETD2 SYNJ1 FYN GABRA4 GABRB2 BLCAP SFPQ MDM4 SMARCA2 FAM120A ZNF586 DNAJC25-GNG10 CAMKK2 PHC1 MIX23 ASH1L FN3KRP ZNF483 ZMAT3 EIF4EBP2 ERC1 PARP11 PHF14 ZNF37A DONSON SESN3 GJA1 VWA5B2 ZNF440 AREL1 NOTCH2 SLC6A7 ARVCF SND1 ZNF17 EDIL3 SRP9 TBCCD1 SBF1 GNPDA1 PRUNE2 PGAM5 PDXK PGM5 FUT2 MTCL3 SC5D DIPK2A MRPL48 BIVM FRY HLA-F FCHO2 SF3A3 TANGO2 SMAD3 NIPSNAP3A MORC3 ZNF92 ZNF493 IPMK FBXL4 LPXN MON2 FBXO34 PLEKHH1 ATP2B4 ETF1 FAT3 NFIC COA7 RELN AP5B1 SASH1 NPIPB5 NUDT16 SETD6 AIDA TBCB RPS16 MTCL2 ODF2L SYT13 PPIP5K2 METTL2B UBE2D2 ARHGAP27 SRCAP HNRNPC N4BP2L2 CLASP2 DCTD AP3S2 GLO1 ZXDC SAMD4A CREBZF PCDHA5 PJA2 OXR1 UBC UBE2D3 EYS TUBGCP3 RABEP1 SLC60A1 WSB1 TRUB2 PCDHGB1 CAND2 PBX1 POFUT3 TASOR2 GFPT1 BIN1 BDH1 GOLM2 TMCC1 CDK11B ZBTB44 HDDC2 FAHD2A ELP2 DMAC1 TXNRD1 APC2 CD59 ANXA2 SCD5 CFAP54 PCDHA9 CAB39 PPHLN1 SURF1 IRF2BPL HERC2 ANK3 PARP6 RYR3 AKAP12 TAF1D PRR36 BCR PPFIA4 EPRS1 RAC3 CFAP141 SPOCK1 LONRF2 COG8 FGFR1 PCDHA4 EMSY MROH7 YAF2 CNTN1 JMJD7 NF1 NECAP1 RHOBTB2 FZD3 ANKRD65 HECTD2 NEDD4 SZT2 CCDC126 RBAK RTN1 GOLGA8S SNRNP27 FAM86B1 DUSP3 OPTN DOCK3 TM9SF1 CSNK1A1 UBE2R2 GABRB1 CES2 RRAGD MYH14 CACNA2D3 MRPS10 APP SCAMP5 ZNF746 IQSEC1 IRGQ ATP1A2 ZNF708 ZFAND1 NEBL RERE ZNF439 SIN3B SPHKAP TRIO IFT122 DENR MAT2A NPAP1 AHNAK2 RYBP ZNF718 CBFA2T2 CEP78 ZMIZ2 COX20 FER AKAP11 PPP2R2A HTD2 LYRM7 THBS2 HIRIP3 OSTC BLTP2 ZNF529 PLEC RRAS2 NAP1L4 NFAT5 NAP1L1 MRAS TBL1XR1 VOPP1 DLG2 RUNX1T1 TAGLN2 PDE4B WSCD1 SFXN5 SLC39A5 RPRD1A CCDC47 CLP1 MAP4 KCNN2 SGO2 TARDBP TMEM163 FRYL ANKH TM6SF1 CADPS2 YWHAE GFOD2 CD47 FAXC SLC25A3 RICTOR AARS1 MICU1 SUMO3 CSMD3 NALF1 SELENOT ZYG11B GOLGA8B RAP2A ZNF626 NHERF1 PITPNM3 EXOC3 CACNB4 JMJD1C ACADSB ABCA5 SLC23A2 DNAJC25 HCRTR1 RTL6 RABGEF1 GRIK2 ITSN1 RING1 FAM13B BRD9 LYRM2 CREBBP PPFIA2 SLC4A4 STIM1 PSMG4 UBE2H ZNF681 ERCC3 REEP1 CACNA1A SETMAR ATXN2 MDH2 CNTNAP2 SERF2 CLASP1 SYNE2 NREP NUP50 HYCC2 TAOK1 PPP1R10 MBTD1 CPLANE1 RAB14 NAB2 CROCC DCAF10 PNMA2 CBX6 PRPF40A RBL1 LRRC41 COQ8A UGCG ZNG1E CRYM CYLD RCC1 CIC CAMKK1 GRK4 SFI1 STYXL1 SPATS2L NIPSNAP1 KIF5C P3H3 EZH1 HERPUD2 HRH3 STOML1 HSPA4L MERTK ZNF320 RGS7BP SLC35F5 TAS2R19 ELF1 ESYT2 SEL1L ARHGEF3 DAZAP1 ANKRD18B ATG4B KRABD2 CLSTN3 PRDX6 FAABTP HPS4 KIF3C VPS41 ZNF468 GGA2 BCL2L14 SRSF2 GPLD1 HCN2 DSE RASSF4 NACC1 RASA1 ANKRD50 ARSG RASGEF1C UNC5A KCNJ3 USP46 PCMT1 UNC79 MDGA1 SLC35E2B EIF4G2 CTNNA3 LRP6 DDX1 CALM2 SORT1 SEMA4D ZNF121 SIRT2 DAAM2 GRK3 LZTS3 SRRM4 ARIH2 DENND5B CPEB4 GPBP1 COPA CALM1 COIL FAM185A TMEM130 SMAD2 NTRK3 SHISA9 ADARB1 RGS11 VMA12 SHISA4 FSTL5 SCLT1 RABL2B PAQR4 MAPRE3 GRID2 RPL36AL ABCC9 GOLGA3 GTPBP6 PDE1B PROSER1 TNRC6B RAP1GAP PSAP FOXN2 WSB2 CA10 ZNF528 SMAD9 FUT1 GAS6 WASHC2C ANKRD30BL TXNDC12 AP2B1 NAA16 PPP1R1A TMEM179 ZNF709 KLHL12 MTPAP UBASH3B NEIL1 PLA2G4B RALBP1 OGFR SERPINI1 FTL FRG1 ZNF704 RYR2 BCAN DENND4A ZNF737 ACAP2 ST8SIA5 NCOR1 ENTPD6 CALU PCDHA2 SEC16A ADGRB3 CIT DCUN1D3 PCDHGA3 FSD1 NUP205 ACOT13 SORBS2 RAB15 SMAP2 GNPNAT1 ETV1 AHI1 FBXO31 TRMT10B BBS2 HEXIM1 OSGEPL1 PILRB SHANK3 RNF216 RAE1 DAGLB RAB33B TLDC2 CRCP KCNJ9 CSNK2A1 C9orf78 JMY PDIA3 EIF4E1B DPH7 COBL MANEAL PSPC1 CYCS OLFM3 NEDD4L AKAP6 HECW1 KPNA3 LRRTM3 ZNF776 SOS2 PHC3 CLSTN1 LRP11 LRRC37B NUTM2D RETREG2 KSR1 ZDHHC11 BCKDK ZNRF2 FAM110B TUT4 ULK1 LNPK FAM153A ZNF114 FCF1 CTDSPL TMEM132A DDI2 CXCL9 UBAP1L TRMT5 RORA AAMDC TUNAR MBNL2 GCA SPG7 DNAJB14 RSL1D1 WWC1 PAQR3 TIA1 WASHC1 RAD51 UBQLN1 JCAD UGT8 PRKAR2B BBOF1 MARK3 MAGI1 SRGAP2B PPIE PSPH FASTK PSMD12 KCTD17 CORO1C SLC35A3 ZNF573 TNFAIP1 ATP6V0A1 PARP8 LUC7L2 R3HDM2 SHPRH HNRNPUL1 TBC1D5 GLCE PKMYT1 GATC STK39 MAP3K7 THRAP3 SRSF6 DHDDS HDAC3 ETFB ALS2 PAX6 APC ZDHHC11B TBK1 ACTB ADD3 RGPD6 LIPA ZNF83 MTCH2 SORBS1 HIGD1A TRIM61 BAG4 SLC22A23 TCAF1 UBXN6 MAPK1 NTRK2 ST7 USP34 NDUFC2-KCTD14 RASGRP1 SEPTIN3 LSAMP SNX19 KCND2 SERF1B DYNC2H1 CRY2 TMEM132B LDLRAD4 TMEM120B MTUS1 TIMM23B DNAJC6 RO60 CRHR1 BLZF1 PTPRF FAM184B XPNPEP3 TSPOAP1 NFE2L3 GPX4 UNC80 SEC31A EIF4A1 RSL24D1 ANKRD40 UBE2M IDH3A CEBPZ SNPH LARS1 ASPA ZNF433 FNIP2 RAPGEF5 TCF4 FSIP2 FBXO7 MAN1A2 TACC1 MATR3 PSPN CSNK2A3 ZNF471 NOL7 TGOLN2 BTRC CHRNE RAB11A SLC24A1 ZNF322 CSMD1 RABL2A SNX17 ZNF28 DGKD LRRK2 SFMBT2 SNRNP200 GIGYF2 METTL6 SRP19 ATF7 ADAM23 ZNF286A POU6F1 ABCF1 SAMD12 TENM3 FN3K NRAS NEGR1 SPIN1 CNTN3 XPO1 ZBTB20 SMC5 RBM4 STK35 RBM4B TPPP CPEB3 MRPL38 KDM4C ZBTB38 CENPK OGA ANP32A RPE PARP1 GPM6A HSP90AA1 COPS2 GNAQ ANKRD28 SH3PXD2A PCDHA10 FTO NPIPB11 DMXL2 SIRPA DYNC2LI1 TMEM106B VPS4A DYNC1I1 FARS2 PKP4 NCR3LG1 DFFA ADCYAP1R1 WDR1 FRRS1L EML5 SLC6A1 CCDC92 ATP8A1 ARL17B RAVER2 RSKR JMJD7-PLA2G4B CPE PABPN1 ARF6 HPCAL4 MARCHF7 XKR8 OSGEP NFX1 INO80E CLHC1 SNRPN EEF1D NARS1 MED28 MCU PHF3 PPWD1 PTPRZ1 PEDS1-UBE2V1 KANSL1 DGCR6 OCIAD1 PLXNB1 C5orf22 MARK4 OSBPL8 RAB11FIP4 TCP11L1 ZFR C19orf25 POLR1E NKAIN2 CTTN PRDX3 CADPS TLCD4 BCL2L2-PABPN1 ZNF397 ATG10 SEPTIN8 RHOT1 PTMA SEPTIN9 ERI2 YY1AP1 NDUFA10 GTPBP10 STRC NOVA1 EML1 S100B ACTN1 ZNF140 MTURN PCLO EIF2AK2 ZNF43 GRAMD1B VPS13A YES1 SESN1 ZNF20 EEF1AKMT2 SLC45A4 CNPPD1 NR3C1 TANC2 MAFG CPD PPM1A TRA2A RBM39 ZNF33B PCDHA1 TMT1A CDH12 C3orf49 HECA FNTA KCTD7 CLPTM1 CBX7 EPB41L1 IFT80 RUNDC3A PTPA ATP5MC3 CBX5 C2CD3 FGFR3 KCTD18 ANKRD36B LUC7L ZNF664 NDRG1 REST SLC1A2 PRSS51 RNPC3 GTF2F1 TOLLIP TEAD1 SERINC1 ZNF207 SSR3 RNF138 MRPL54 AJAP1 SGTB GPI CELSR2 ALDH6A1 CDC42BPA GALNT13 ZFAT MSTO1 GSK3B PTPRD JARID2 LZIC ISOC2 GATD3 RNASEK CKMT1A RBM14-RBM4 AMER2 PHACTR3 ABR PAK2 RRP7A EPS15 MPRIP IGFBP7 TMX2 ZSWIM6 SEPHS1 FAHD1 NRCAM P4HA3 TVP23B KCNK12 SNN TTC28 BTBD9 SLC46A1 TRANK1 C22orf39 SEZ6L2 KCNQ2 HLA-B RYK ACSL6 MOAP1 ANKRD36 STRADB STK33 ZNF253 RBM33 CCDC66 ZNF600 SUMF1 AFTPH HAVCR2 IPCEF1 CEND1 SPAG9 MRPL50 PICALM UBE3A MCTP1 AHNAK FGF12 STYX ZNF786 MZT1 DENND1A FSD1L TIAM1 RGL4 IQCE NSUN5 CCSER2 DCAF11 LARP4B UFM1 ATP2B1 CERS4 ACOT2 PTPRK DNAL4 EIF2B5 CIAO2B NUDC CEP72 TENT2 CEP350 FRK CDK8 HLA-E CRYL1 RAB10 CRLF3 RAPGEF4 CELF5 TNR DCUN1D2 U2SURP ZBTB2 RNF146 ZNF106 SOBP TOMM40 CACNA1B GUCY1B1 AHCTF1 PLCL1 PHRF1 SPDYE12 NABP2 EPN2 STARD5 CCZ1B CHPF RAB3GAP2 HSPA8 MYT1L ITSN2 RAB18 ARHGDIG PITPNB NPTX1 TEX22 C6orf89 SRGAP2C ZNF518A ENSA LYRM9 PCYT2 LRRC49 PTP4A2 YIPF4 CPOX ZNG1B ABI1 GSR SIMC1 ZC3H3 CAMK2D NCS1 COQ10B TMEM186 CLK3 THOC5 LETM1 TMED7-TICAM2 NDUFC2 PRKRIP1 MICAL3 ZNF587B DPY19L4 CTNND1 PDCD7 STXBP1 SYNDIG1 NLGN1 GMFB MYO18A SEPTIN5 ATP5F1A SPMIP2 YARS2 CAMTA1 ARFGEF3 KCNH7 RANBP9 BMP8B TRIM69 KIAA2013 SEPTIN2 PLEKHG1 GSE1 CLIP1 SNX5 PHYHIPL IL4I1 OGDH CCDC7 ZNF365 AACS C1QL3 RNF141 RBSN FBXO21 ITGB6 CCDC146 CAMK2A PDE10A AP3S1 TMBIM4 ANXA7 GTF2H2C PLGLB1 AKT3 FXYD6 PPP1R16B KCNB1 SEC24A ZNF33A EIF4E YBEY CCDC183 SEPTIN7 HP1BP3 CEP57 DNAAF9 SCN2B GSN H2BC4 PRICKLE1 ATXN7L3 ATP8A2 PYGB DPP10 MYLK CCPG1 DNAJC16 NPIPB4 ARHGAP21 EEF2K XKR6 CCNI2 ZNF326 CLIP2 CNN3 C11orf65 PPP3CC EIF4A2 NTAN1 MAEA AK4 DLGAP1 AGPAT1 SLC16A9 SATB1 RBFOX1 ZNF611 ALG10B CADM3 FNBP1 HDAC5 UHRF2 PIGX GARNL3 BMPR2 BIRC6 HMGA1 LAMTOR3 RNF114 KBTBD6 WARS2 BZW1 ABHD17A AKAP17A SMG5 GPC1 YPEL5 ITGB8 TTC17 STOX2 CAMK2B PGD KLC1 PTPRE MZT2B ECPAS FAM135A ABI2 GM2A DCUN1D1 LRRC4C RIF1 SEMA6D ANKS1B GPHN UPK3B RPL15 DPYSL2 ARB2A NPB PWWP3A ZIM2 SPARCL1 HEATR5A APPL2 MXRA7 ARMH4 ARMC8 RWDD4 ZNF773 PTPRN2 HIRA ATP5MK SPRY2 GCSH CHMP4A ZSCAN18 SBDS CHMP3 TNFRSF21 IFIT3 GRIN2A PMS2 SGCE DNAJC5 CCDC136 SACS USP4 ATP6V1C1 PALM ORC6 PHIP LOC124900286 RABL6 PLXNA4 HNRNPU MAP6D1 NEK4 RIMKLA SLC35E1 ATP9A PADI2 WWOX RBMS1 ZNF100 PHTF1 BLTP1 ZNF273 LONP2 BOK GMPR2 TSC22D1 SYNC ATRNL1 UNC5C PPM1B TMOD2 H2AC6 HNRNPA3 PHKG2 SDHC KAZN METTL2A PSMB2 SLC25A27 NBPF20 MRPS16 QRICH2 NPIPA7 ST3GAL2 TMEM59L CENATAC CCND2 CSNK1G3 KCNIP2 UQCRB VKORC1L1 SPRED1 GNB4 UBE2Z RAB11FIP5 MAPKBP1 NRG1 BACC1 SPATA31G1 ARF3 UNC13C DPY19L2 PPP2R2B SURF4 SCN1B NDUFAF4 OPRM1 TSPYL1 SLC15A2 ATL1 PUM3 PRKRA BASP1 RASA4 TMPO SLC44A1 CTNNA2 SOCS5 RINL NRDC MAP1B PCDHGB3 PPME1 ADAR KCNQ1 ARHGEF7 DNM1 RANGAP1 LUC7L3 MYORG WNK1 ZNF587 TRIM9 WARS1 MRPL19 MFN2 HECTD1 KIF1B FGF14 CEP170B ZNF772 R3HDM1 UPF3A MFSD6 CIPC ZSCAN32 RBM14 MYO6 BAZ1B MGAT5 ARLN RFX3 UFD1 DGKH ARL2BP CTSZ BCL2L2 IRF6 CTNNAL1 CIAPIN1 THRA SCGB2B2 MLLT3 GIN1 ATP6V0E2 PGM2L1 KIAA0513 GOLGA8A RNF103-CHMP3 HOMER2 BPTF TCEA1 ZNF480 WDFY3 PCMTD2 DHX29 STEAP2 MAPK10 HLF ADAM10 PEF1 TM2D3 DST RPL24 NPC1 PKD1 NRXN1 B3GAT1 SYT11 GLUL FAM219A TCERG1 KIAA1549L SPTAN1 GFOD1 CARD8 RPS23 E2F6 C1D GIPC2 XRN1 SLAIN2 NBPF3 RB1CC1 PATJ OLFM1 SGCB ADCY2 ABHD12 MTMR10 KCNIP1 MTSS2 TULP4 DESI1 CMIP ZNF706 ANKRD17 NCOA1 IFT88 TMED4 MYO3B RIMS3 PTPRS SERINC4 SLC25A51 PHF24 ZNF154 ZDHHC2 C2orf42 PKD2 PCBP2 SYT1 KCTD9 CABP1 MAP7 TRPM7 RBM5 ASPNAT BTF3L4 ZNF443 TTLL7 IGF2R WDR20 KIAA1328 ARL4A RIMS2 ZFP36L1 UBXN7 ZNF394 FMN2 PGPEP1 ABCF2 AP4B1 PCDHGA2 GON4L HTT GALNT18 KCNAB1 CASP8AP2 TMEM231 LCOR KHNYN SMIM14 INKA2 PPP1R14B OPCML DTNA CCDC122 HNRNPH1 POM121 ASCC3 RAB3IP PPP3CA ZNF337 DUSP8 AGO4 BBS7 RAD1 PMP2 C9orf72 POLR2A ATP5MC1 ZNF592 FBXL2 POMZP3 FAHD2B ECHDC2 GABBR2 WFS1 KCNH1 RAB3A NSMCE4A PCDHGA5 PRNP PABPC1 HGSNAT SLC7A1 SON MRTFB SULT4A1 SSU72 TMEM167A CABIN1 DDAH1 MYSM1 RBM15 H2BC18 RAB31 ZNF875 PTPN18 TMEM230 FBXL18 EXOSC3 LIMCH1 HSD17B1 NUP88 FMNL2 ATP11B POLR2J2 PTPRJ ADAM11 SH3GL2 COA8 FAM220A ERVW-1 SAMM50 KLHL24 ENPP5 MTCL1 RANBP3 NEDD8-MDP1 SETD3 KPNA1 CDH22 CDC16 PDE4DIP SMUG1 NTM NBPF1 MIMS2 MOBP ZNF135 RPL32 PTGR1 LTAP1 RAB37 ZNF44 PVRIG SETD5 PCDHGA4 FOXO3 OVOL2 KIDINS220 KIAA1958 GCFC2 SMG1 OPA1 CACNA1E ANKAR PRR4 SPTBN1 IFNAR1 NUS1 TOR1B TK2 ATP6V1A CHFR STUM NPTXR PRKAR1A CHURC1 FAM193B DSEL HMGN2 GLYR1 CTNND2 TICAM2 PBXIP1 MCF2L AFF3 SLC36A1 BRD3 MAPRE1 ANP32E GPATCH2L PI4K2B AASDHPPT TYW1 USP33 ZMYM4 KPNB1 TUBB2A PLEKHM3 EPHA4 UBLCP1 ETFRF1 PA2G4 NDST1 COX18 IQSEC3 PFN4 PPIA KIF21A ZNF823 WASL TXNDC11 CCDC124 XPO4 SLC2A11 TMEM45A PDS5A PDE1A MTA3 FKBP3 NRXN3 CASKIN1 DMGDH ZBED11 ZNF780B ZNF845 HDGFL3 ALMS1 CAMSAP1 LYNX1 POLR2J CMSS1 NFASC NSRP1 KCNK1 MIER3 YTHDF3 GABRA2 USP45 GID8 PEX6 ALAD WNK2 ACTR1A RECQL CD226 PCDH9 FSCN1 HIPK2 GABBR1 NPIPA5 TSGA10 ZNF578 PSMD5 TJP1 SKI ZBTB10 SUN1 VPS13B USP6 LRRC37A3 NPIPB13 MKNK2 ZC3H14 RAPH1 PAG1 HADHB REEP5 NIPA1 TMED7 ATM ATXN7L3B MCRIP1 COL5A3 MKLN1 MAP4K5 STX1B ZNF292 CXXC5 DMXL1 ARPC5 LASP1NB PTEN SERHL2 PANK3 RBM26 RGS7 ZCCHC2 SYNJ2BP-COX16 THY1 CAP1 IPO7 GPR135 OBSCN AKR7L TERF1 SMARCA5 MTX1 RCC2 ATP5IF1 CHURC1-FNTB VPS53 KCNAB2 SELENOO HYDIN MED13L ROBO2 MFN1 SPNS2 RALB SSR1 RARS2 TENM4 RAP1GAP2 TSPAN3 TNRC6A STAT1 JADE1 PHF10 WAC PAPOLA SFXN1 NMNAT1 VEZF1 PDXDC1 ANK1 TAPBP TRIB2 RFK CDR2 ASPHD2 FAM133B SWAP70 ZNF107 FAM120B ZBTB47 SGIP1 NDEL1 WBP4 TUBGCP4 NUAK1 NEMF RPH3A PSMD4 ZMYND8 PLEKHM1 SLC25A11 PTK2B MZT2A AP2A2 PHF20L1 ANKRD10 NPEPPS HSPH1 FLNB ROCK1 TIMM29 MICAL2 PEG3 CIBAR2 LMAN1 DNM3 ZNF506 APOL4 SLC39A7 ZBTB11 ZNF254 PEDS1 ZFP14 SPATA22 VAT1L ZNF717 CDH2 LARGE1 TAF2 SPECC1 MT2A RSRC2 NSL1 CATSPER2 VHL KCNA1 CDK11A STRAP FMO5 ADGRV1 PTCD3 SYT2 YPEL4 MNAT1 WTAP GAREM1 SELENOH CLSTN2 AP1B1 WBP2NL BICD1 MTDH ZSCAN30 PCDHA11 COMT ZNF536 TNPO1 TATDN3 CHD2 SIK3 ZNF445 PPP4R2 CDON CAMK4 INTS1 USP5 TPRG1L PCDHA6 SPPL3 SMYD3 MPHOSPH6 PRKCB CFLAR ZNF585A CSPG5 LRP1B LMTK2 BRD3OS CARS1 ANXA11 CAST CDC27 PNISR ERBB4 UBR5 PTPN4 UBAC2 C1orf146 PLCB1 LIN7C PPP1R11 SLC24A2 ADCY3 MINK1 GNG10 GALNT2 CCNK ANKRD36C MYO1D DCLK1 RPL37 INIP DGKE RCBTB1 ARHGEF12 AMZ1 TVP23C-CDRT4 SNAP25 KIF1A ANAPC16 AK5 PHAX HMBOX1 NXPE3 C3orf62 SNX22 SHROOM3 ZC3H6 ID4 MAGI2 POU3F3 MPHOSPH8 TPD52L2 FAM228B IPPK DDX17 MARCHF1 SGSM2 ZNF148 INPP4A SULT1A3 FBXO3 ZNF507 PPP1R3E PRDM4 ZFYVE28 DNAJC9 CNTN4 NPIPA1 NDFIP1 VPS13C RNF103 RNF144A SEPTIN4 PCDHA7 TDG NDRG4 NUP62 MARCHF2 DYRK1A PCDHGA6 RPL7L1 ZKSCAN1 SCN2A GLG1 COG3 REPS1 QKI PFKL DDRGK1 CISD2 REV1 TOMM20 NBR1 ANO8 ADD2 CALM3 HYAL1 PCCB DPP6 SMARCA4 KIF3A SYNPR ATMIN DNAJA1 FAN1 PTOV1 PRRC2C DDX19A TNIK MKRN1 USP15 PDPK1 SDCCAG8 SYNM GATAD2B PRODH STAU2 PKNOX1 HS6ST1 STMN3 ZFAND5 KIF27 AKNAD1 PIK3CB AGAP9 TRAPPC9 BROX EXOSC6 NPLOC4 SUDS3 LSS VWC2 CCAR1 CGGBP1 WDSUB1 PIGH SNX1 ATG16L1 WSCD2 TTC3 TSPAN31 BNIP3L ZNF248 TRAK1 CKAP5 PIK3R3 ETFA RNF4 FKBP1A CKMT1B OTUD4 MXI1 PCDH1 KLC4 RGPD1 IARS1 RBBP6 USP12 ATF7-NPFF ADGRL1 CELF4 COLGALT2 ZNG1A KIF5A PPP3R1 NUCKS1 PRKAR1B SLC9A4 ZCCHC14 STXBP5 POGZ ANK2 TPI1 ARNT2 ZNF780A PLCL2 PDE3B GSTM5 CUL7 TANC1 ETS2 ESR2 PIP5K1A RAB1A KRR1 LRRC8B PRPF19 NRSN1 TRAPPC11 MTA1 DGCR2 CHPT1 RTN3 DNM1L TMEM128 ETNK1 DNTTIP2 NUP153 GOLM1 UBE2V1 RNF152 ATXN3 AGGF1 DGCR8 NEDD8 RXRB TUBGCP2 KLHDC2 ZNF814 APBA2 PIK3R1 NME9 ABCC5 RESF1 WASF3 MTRFR SUZ12 COMMD4 DNAJA2 PGAP1 ADGRG1 CTNNBIP1 MYO5A RASA4B UBXN2B KCNIP4 LINC02210-CRHR1 STAG3 TSPAN9 MAPT ZNF543 SYNGR1 TMX4 KANSL1L DCTN4 ACBD7 DGKG CHL1 CD68 PHACTR4 PCDHGB2 MGAT4A EEF1G STIMATE ABCA2 NMD3 MYH10 UXS1 ZNF714 NKTR DAPK3 IFRD1 LRRC37A2 MXD1 ACTR3B GRIA2 ZNF420 STIMATE-MUSTN1 UBE2E2 ELF2 GPAT4 PIH1D1 TMEFF2 PTK2 PPP1R12A UPK3BL1 SAR1A PDAP1 NFIB CCDC144A COQ7 APMAP RAB6A INTS3 TIMM13 GLS FBXO15 BOD1L1 MARCHF6 THOC7 PDPR PPID NCAM2 EXOG ZNF701 TMEM181 CERS6 ENTPD1 PPP2R2C SP1 GDI2 MIPOL1 NBEA CYFIP2 GDF11 CADM2 ZNF710 CNNM1 RPS29 TNPO2 ACOT11 HES1 NAV2 TLK2 ATOSA KRAS DHFR CWC27 BRWD1 ADAMTSL3 RBM7 CEP68 ZCCHC7 CDK13 EIF4B NFIX FBRSL1 CDC42BPB STXBP5L CCDC6 PINK1 CAND1 LRRC37A RBFOX3 CNBP CACNA1D RBL2 HMGCS1 UQCRC2 CACNB2 FAM107A ZNF655 WDR7 INTS4 STAT5A C12orf76 RGPD5 CCNT1 CDH10 EXOC1 SMC3 NASP RANBP17 SPTB CERK NSD3 CASD1 PCDHGB4 KIAA1143 ABAT PZP SNCB RBM6 CADM1 SARS2 ZNF736 ICMT ASTN2 TUBB3 GCAT CLOCK LGR4 RCN1 ZNF789 ZNF417 RBBP4
Column: NIHMS1534152-supplement-4.xlsx-ASE_ENSG-ver
Caption: strong concordance in common ASE genes between regions in our data (Fig. 2a and **Supplementary Table 2**)

Paper: PMC6750256 (part 7 of 11)
